Paper: PMC10119843 (part 1 of 2)
Gene lists read by software from the paper's tables and supplementary files (Rummagene). Names were converted to human gene symbols, whatever the organism studied; row order is not kept.

Column: 41422_2023_802_MOESM13_ESM.xlsx-EPI_regulon-Unnamed_1
Caption: 1 and type 2 cells (AT1 and AT2)) trajectories have emerged (Supplementary information, Fig. **S3**)  Supplementary information, Table S3
Genes (224): ELF2 MXD3 HOXB1 TCF21 LBX1 KLF6 SIX2 ARID5B MAFB MEOX2 MSC DLX2 PBX3 MYB TRPS1 STAT3 SATB1 MEIS2 TCF12 EHF EBF4 MYCN MYOD1 RUNX3 FOXF1 POU3F3 NFIL3 ETS2 SOX6 ZFX KLF1 HOXB8 PEG3 MYBL2 ZNF821 GATA1 ZNF793 IRF4 FOSL1 FOS MSX2 ZNF503 MITF ONECUT2 ZNF740 BHLHE40 MECOM SP5 ASCL1 HOXD3 RFX4 NFE2L2 DLX1 TCF4 MXD4 STAT1 GBX2 OSR1 ZNF598 NFIB IRX2 BCL11A NHLH1 RFX1 SMAD9 GATA3 RORA MAFF NR2F2 NEUROD1 PAX7 BARX2 EGR1 ZNF704 FOXO1 GMEB1 HOXA1 OSR2 INSM1 ELF5 ZNF567 MAFK E2F1 MLXIPL NKX2-2 IRF1 HOXC4 ZBTB38 TCF7L2 DNMT1 SREBF1 SOX21 HOXB2 XBP1 SETBP1 TWIST1 TGIF1 ZBTB40 NR2F1 SCRT1 ZBTB20 HES1 JUN KLF5 ETV5 ETV4 DMRT2 ZNF587 PROX1 ZNF514 BCL11B ZIC3 HOXB5 EBF2 EGR2 ZBTB16 ZMAT4 NFIA PAX3 MYRF GLIS3 ISL1 ELF3 ETV1 HELT SALL1 TBX3 PTF1A FOSB NR3C1 ZNF84 FEV SIX1 HOXB3 DLX5 ZNF236 PITX2 SCRT2 HES4 HAND2 POU4F1 GATA2 ZFP42 NR4A1 ZNF467 TBX1 FOXG1 MYCL ATF3 PAX6 NEUROG3 POU3F1 ZNF536 SOX5 MEIS3 GRHL1 SOX9 EGR3 ZIC1 SOX4 NKX2-1 HES6 SP100 KDM5B ZNF280B RUNX1 TLX2 IKZF2 MEF2C SOX1 CTCF FOXQ1 IRX1 EBF1 GATA6 JUNB TBX5 HOXD4 HOXB6 MAF NR4A2 E2F8 PHOX2B HLX ZNF121 HOXB4 ZNF471 ZNF66 ARX FOXE1 ZNF891 PITX1 AR FOXP2 THRB ZNF680 DDIT3 JUND FOXM1 SOX11 POU3F4 POU2F2 MNX1 TP63 GFI1 HMGA2 SOX10 TFDP2 LHX8 VAX2 MEIS1 TBX2 ZEB1 ZNF407 SOX2 PAX4 TLX3 HOXA5 DPF1 LHX6 RFX6 PAX9 KLF4 CREB5

Column: 41422_2023_802_MOESM13_ESM.xlsx-EPI_proximal_distal_TF_activity-Supplementary_information_Table_S3_Transcription_factor_activities_of_epithelium_development_related_to_Fig_2c
Caption: 1 and type 2 cells (AT1 and AT2)) trajectories have emerged (Supplementary information, Fig. **S3**)  Supplementary information, Table S3
Genes (34): SOX9 SP5 ETV4 ETV1 MITF PAX9 GRHL1 OSR2 BARX2 SOX6 TP63 GLIS3 PEG3 E2F8 ZMAT4 TBX1 KLF5 NFIB FOXQ1 EGR3 GATA6 NR4A2 IRX2 EGR2 EHF ASCL1 SIX2 NR3C1 FOXP2 THRB SOX2 IRX1 SOX21 ETV5

Column: 41422_2023_802_MOESM3_ESM.pdf-0-LYPD2GDF15_CLIC6
Caption: 1 and type 2 cells (AT1 and AT2)) trajectories have emerged (Supplementary information, Fig. **S3a, b**)  Supplementary information, Fig. S3
Genes (11): MYBL2 CTNNBL1 TMEM59L CDH2 AMHR2 DPYSL2 PRDM2 EPB41L2 PLAGL1 PRICKLE1 BTG2

Column: 41422_2023_802_MOESM3_ESM.pdf-0-THRB
Caption: 1 and type 2 cells (AT1 and AT2)) trajectories have emerged (Supplementary information, Fig. **S3a, b**)  Supplementary information, Fig. S3
Genes (7): CRLF1 TRPS1 ID3 UHRF1 DUSP6 NETO2 ETV1

Column: 41422_2023_802_MOESM3_ESM.pdf-0-Unnamed_1
Caption: 1 and type 2 cells (AT1 and AT2)) trajectories have emerged (Supplementary information, Fig. **S3a, b**)  Supplementary information, Fig. S3
Genes (15): PPP3CA CFTR NFIB ETV5 DMD PRCP E2F8 MET ITGA6 TMEM245 SLC4A4 ISL1 FSTL5 ADGRF5 COL11A1

Column: 41422_2023_802_MOESM16_ESM.xlsx-Stromal_epithelial_interact-Unnamed_5
Caption: ligand–receptor interaction analysis among major lung cell types (Supplementary information, Fig. S7a and Table **S6**)  Supplementary information, Table S6
Genes (60): VAMP5 CDH3 STOM EHD2 NMU DKK1 CAV1 LAMA5 IGFBP3 CAV2 IGF1 DLG2 ANOS1 MAGI1 MELK APOE COL9A3 BMP4 ENG ABI1 TGFB2 CDH2 WFDC2 DCN FGF10 GDF11 FGF9 NTF4 LPL CXCL14 SORBS2 SELENOP UTRN NEO1 MATN2 EFNA1 ENPP1 BDNF NHERF1 DIRAS3 WNT5A WNT2 SNCA SEMA6A EMILIN1 LINGO1 SFRP2 SCUBE3 RGS2 TNS2 DES GJA5 IGFBP2 FLRT2 RAB33A BST2 IGFBP4 PATJ SSC5D WNT2B

Column: 41422_2023_802_MOESM16_ESM.xlsx-Stromal_epithelial_interact-Unnamed_6
Caption: ligand–receptor interaction analysis among major lung cell types (Supplementary information, Fig. S7a and Table **S6**)  Supplementary information, Table S6
Genes (82): TGFBR1 LDLR FZD1 STX4 DPP4 EPHA2 EPHA4 FZD4 DAG1 INSR PTPRK FGFR4 RAB8A SNAP29 MTM1 ERBB3 ITGA3 TGFBR2 RAB18 SLC41A1 OPRK1 ITGA2 F11R KCNK1 CXCR4 FZD2 BMPR1A TTR MYO10 SLC26A6 FZD3 TMEM219 EPHA1 IGF1R KIT F2R ERBB2 TGFBR3 EDNRB ARRB1 CD81 ARRB2 FGFR2 DENND4C EPHA7 FZD7 CFTR FZD5 ANK2 EGFR FCHSD2 CD36 TACR3 ATP1B3 SORBS1 RBSN SELENOK ACVR2B NOTCH1 STOML1 PANX1 CNNM3 SORT1 P2RY1 ITGB1 LRP6 SIGMAR1 ERBB4 VDAC1 EXOC7 CLIC1 FGFR3 FZD8 IFNGR2 SLC61A1 FZD6 DDR1 AKT2 ADGRL3 AKT1 SLC7A1 FGFR1

Column: 41422_2023_802_MOESM18_ESM.xlsx-Probes1-Supplementary_information_Table_S8_Probes_sequences_for_smiFISH_experiment
Caption: from Thermo Fisher Scientific, China. All probe sequences are available in Supplementary information, Table **S8**  Supplementary information, Table S8
Genes (18): LIMS2 CRLF1 KIF1A ESAM MYH11 SOX10 FGF10 TCF21 NKX2-1 CTNND2 PERP MRC1 ADAP2 CD93 PECAM1 BDNF SPINT1 TSHZ3

Column: 41422_2023_802_MOESM18_ESM.xlsx-Probes2-Supplementary_information_Table_S8_Probes_sequences_for_smiFISH_experiment
Caption: from Thermo Fisher Scientific, China. All probe sequences are available in Supplementary information, Table **S8**  Supplementary information, Table S8
Genes (27): LIMS2 COL9A2 SOX6 EBF1 SOX9 CTNND2 BDNF TCF21 TSHZ3 HEYL ADAP2 CRLF1 FOXF1 MYH11 SOX10 KIF1A PERP PECAM1 THRB FGF10 NKX2-1 ETV1 CD93 SPINT1 ESAM MRC1 MEF2C

Column: 41422_2023_802_MOESM11_ESM.xlsx-Main_celltype_markers-Supplementary_information_Table_S1_Main_cell_type_markers_related_to_Fig_1c_and_Supplementary_information_Fig_S2a
Caption: markers, we discovered several novel cell type-specific markers (Supplementary information, Fig. S2a and Table **S1**)  Supplementary information, Table S1
Genes (6): FOXA2 NKX2-1 FOXA1 GATA6 SOX9 SOX2

Column: 41422_2023_802_MOESM11_ESM.xlsx-Main_celltype_markers-Unnamed_2
Caption: markers, we discovered several novel cell type-specific markers (Supplementary information, Fig. S2a and Table **S1**)  Supplementary information, Table S1
Genes (5): PDGFRA PDGFRB FHL1 FOXF1 COL1A1

Column: 41422_2023_802_MOESM11_ESM.xlsx-Main_celltype_markers-Unnamed_4
Caption: markers, we discovered several novel cell type-specific markers (Supplementary information, Fig. S2a and Table **S1**)  Supplementary information, Table S1
Genes (5): SOX10 TUBB3 NGFR HAND2 FOXD3

Column: 41422_2023_802_MOESM11_ESM.xlsx-DEG_of_main_celltype-Unnamed_1
Caption: markers, we discovered several novel cell type-specific markers (Supplementary information, Fig. S2a and Table **S1**)  Supplementary information, Table S1
Genes (843): FAM241B CFLAR ALOX5AP PCDH18 INSM1 CDH3 ARHGEF19 SOX5 PDLIM1 RHOC ELF3 ZNF503 ASIC4 GYPB RETN OGFRL1 SHC1 ITGA5 COL3A1 IQGAP2 DYSF AP1S2 THBS1 CLDN4 RHAG SSX2IP TTYH1 TUBB1 VAT1 FAM20B DMKN FLT1 NKAIN3 SULT1C4 S100B CD4 AIF1 TSPAN18 EXPH5 DNAJC1 EPOR ITGB2 PPM1F CADM1 RASGRP3 WIF1 MEF2C RNASET2 OCIAD2 CD93 MTURN SRGAP3 PLEK SNRK TAGLN3 ATP1B2 GPC3 CPEB4 EZR QPRT CPVL NAV2 HOXB5 TSHZ2 FHL1 NR2F2 JAKMIP2 LSAMP DNALI1 PRSS8 AFAP1L1 GLRX CDH1 OSTF1 TSHZ1 TFRC TPD52 PLEKHH2 TLR4 FZD2 SLC38A1 BEX1 CLDN3 CCR1 TFPI MT1X EPAS1 KCTD12 FAT4 ID4 COL4A1 LGMN MIMS2 S100A4 CA2 CRMP1 CCL4 MKNK1 BCL6B JUNB FXYD5 SFRP1 SFMBT2 MBIP MRC1 ERBB2 MFAP4 WAS KLHL23 CAV2 PLVAP SINHCAF TF TTLL7 SHH MYL9 APLNR GRN VCAN AHSP GDE1 PLAC9 GBP4 TENT5C LYN DSEL MEGF10 BMP4 FBXO17 KREMEN1 GALNT10 WFDC2 HTRA2 CD248 TJP1 AKAP12 MPZ SNX22 S1PR1 DOCK2 GATM TM4SF1 MRC2 EPB42 MYO10 NES IGFBP7 PECAM1 ADA ANXA2 RRBP1 TMEM255B NRXN2 RALA HOXA3 LY6E NNAT PLOD2 COL6A3 ANKRD18B ERMAP PDGFRB TPM2 BPGM PDGFRA FOXA1 CDH5 COL1A1 LAIR1 EDNRB SOX7 XK RHOB NFE2 PCBP4 VSIG4 OPTN PTPRZ1 PHOX2B FZD7 DLK1 MLLT11 EFHD2 SLC39A8 CMTM3 ARHGAP4 NLGN4X CTSZ NEXN FLT4 ANK1 PCOLCE DOCK6 SERPINF1 CYFIP2 TSPAN5 INSC WWTR1 CYBB PLP1 ARL4C CYFIP1 CAVIN2 FOXA2 MFSD1 PARVG PDE5A NELL2 NRP2 CLDN6 HAS2 SH2B3 SHE FREM2 ADGRL4 MARVELD3 C1QC GLIPR1 ISYNA1 GNG11 CLEC7A IGFBP4 KHDRBS3 ANXA3 HEMGN NPR3 KRT19 HCST BASP1 CSF1R MMRN2 ETS1 CCN1 CCND3 APBB1IP TPPP3 ELAVL4 GAS7 ECSCR ACKR1 KANK2 IFITM3 LPAR6 MT1H CYTH4 SEMA3C CDH19 DACT3 SNCA HEYL NR1H2 MPP1 CCL3L3 GPM6B MYO6 PITX1 SPINT1 LAMB1 GPSM3 IL6R PLD4 TRIL SYNE2 NFKBID COL11A1 NCKAP1L UROS MVB12B MSI2 CTSS CD74 IGFBP5 ELL2 TFAP2B RHD CGN CTSC NOSTRIN ICAM2 LRRC36 DPY30 SMIM5 CLDN5 HHIP EFNA1 LIMCH1 TMEM88 SNAI2 TSHZ3 NGFR SLC30A10 SLC25A39 MAP1A UBAC1 STAT5B PTN TMEM204 FN1 MAGI3 GATA6 BICD1 DHCR24 CKAP4 NCALD LXN ITM2A DIPK2B TSTD1 CLDN7 MYL4 FCGRT DSP TMOD1 SPI1 FLRT3 GADD45B SLC29A1 RASIP1 SDC2 HHEX GAS6 TAL1 GFRA1 ARL4A BIN1 ALCAM EGFL7 MGST1 UROD CR1L ARID5B TSPAN6 RBMS3 NRXN1 ZFP36 PRDM16 CD36 GPX8 HBG2 SLIT3 ERBB3 MARVELD2 CCL3 KIAA1217 NEFL SLC25A37 THSD1 ALAS2 MPEG1 NFIA MAPRE3 TBX2 FYB1 ITGA4 DAPK1 LMO2 SYT11 CCN2 PCGF5 CAVIN1 GIMAP1 STAB1 CTSB STARD10 CD40 SLC22A4 NR2F1 SLC38A5 S100A16 RGCC MYCT1 GCHFR BLVRA GIMAP4 PYCARD FECH COL27A1 MYH9 FAM107B ENG BNC2 ADAM15 SPTB CD300A ARHGAP29 GPR183 ADD2 ACY3 MEST COL4A2 JAK1 FZD3 MYT1 VCF1 MYLK GATA1 TGFB2 PALLD FAT1 KDR SDC4 DPPA4 ICAM4 TCF21 PLAT TUBB6 FCER1G PTPN13 CTSE GYPA PLXNB1 NEFM POSTN HDAC7 TBX5 EGFLAM LYVE1 COL6A1 TBX3 SAT1 S1PR3 PIEZO2 USP15 PATJ DCDC2 CX3CR1 ESAM MT1F RAP1GAP HAGH RAB31 MARCHF1 TCIM ABCG2 PTPRE CD53 PBX1 EDNRA RHOJ TUBB2B SOX2 RHCE MS4A7 ZNF608 FXYD6 OTULINL RAB25 DLX2 IFI16 GPC6 ARHGAP18 PPP1R3B RAPGEF5 PLCH1 SLC2A1 FOXF1 HCK SLA NET1 SERPINB6 EIF2AK1 MMP17 CLU QSOX1 NKAIN4 L1CAM PPP1R18 PKLR SELENBP1 COL1A2 RGS19 ASCL1 THBD CPM PLXND1 PHACTR3 CD47 FRAS1 ADIPOR1 HLA-E CD14 PERP LCP1 SEMA3E NIPSNAP1 NCF4 LDB2 GLRX5 CALCRL NCF2 EMCN IGSF6 MT2A CDH2 NHERF2 FBN1 CDH6 COL6A2 COTL1 TSPAN32 ADGRV1 HBE1 MEIS1 TMEM245 PTPRB LAT2 RAMP2 HYAL2 LMO7 PPP1R9A HOOK1 NOTCH4 SOX10 GPRC5C PCDH9 RB1 RGS10 PARVB JCAD S100A10 C1QB ROBO4 TYROBP IRX2 ERG CXCL12 NHSL1 CLEC14A COLEC12 SCG3 KRT8 SOX11 ECE1 C3AR1 APOA1 UTRN SPINT2 TFAP2A PCDH12 VAMP8 LST1 C1QA NKX2-1 RALB FLNB HSPG2 SUSD3 IFITM2 ACTN1 TGFB3 ARRB2 IL10RA NRP1 CKB PEG10 AGR2 PRSS35 ARHGDIB ID3 BCAM AP1B1 APOBEC3C ECEL1 ALAD ST6GALNAC1 ENC1 RNF213 F2R ARHGEF15 RAB34 BST2 DDR2 KIT GYPE UCHL1 ADAP2 PDE4B CD34 HOOK2 LRRC17 BLVRB ITGA2 CRIP2 CAV1 RUNX1 MAGI1 ITGAM KIF1A CCL4L2 CDC42EP1 DOCK8 HOXA5 AKAP19 MOXD1 KEL MT1G KIF21A ZFHX4 ACVRL1 PMP22 PAWR SORCS1 NT5DC4 IRF8 SAMSN1 NFIB MFAP2 TGM2 TAGLN2 SLCO2B1 TESC LCP2 TSPAN13 CCDC85B UCP2 TLCD4 HSF1 MT1E TIE1 TMEM54 NSG1 RGS2 EPCAM DLC1 PRCP HBA1 IKZF1 LAPTM5 GSN COLEC11 FAIM2 LRBA GULP1 HBA2 KIF5C DGKH ADGRF5 PTPRC PRKG1 LIFR SPP1 SPTBN1 HBG1 SRGN SULF1 FOXD3 GRB14 KLF1 TANGO2 ELK3 MECOM PTCH1 METRN SYK CYB5A ABCB10 POU2F2 MAP4K2 EMP3 SPON1 YAP1 ODC1 HS2ST1 DPP7 NR4A2 HBM FERMT3 HPGDS ZNF536 NOTCH2 LITAF GADD45A PRKCB CTNND2 DAB2 CCNDBP1 HPGD RNASE6 RAB3IP RIPOR3 CPOX HAPLN1 ZEB2 CRLF1 PAG1 BIN2 HK1 STRADB STING1 THY1 PCDH17 CALD1 MSN BMPR2 PDGFB MAB21L1 CXADR NPC2 CD84 HMBS PTAFR UNC5C CREG1 RAB32 GFI1B PLEK2 ROR1 MAF RGS5 PTPRF TES DPYSL3 PRKCH TIMP1 CCDC80 ZEB1 DOCK9 LLGL2 IRX3 FOLR2 LAMA1 TEK HAND2 PPOX HOXB3 HBQ1 PCBD1 DMTN SPTA1 A2M NARF DIPK1B FOXP4 PROCR NEDD4L ESRP1 FGD5 TRAK2 EFEMP1 ETS2 CCNB1IP1 FAM111A SERPINH1 TPP1 CD151 SCRG1 ADAM12 COL2A1 CRABP2 PLK2 AP1M2 ARK2C RORA LTBP4 PCDH7 GMFG LUZP1 NINJ1 EPS8L2 FCGR2A STMN3 HBZ S100A13 SAMHD1 FBN2 TPGS2 CADPS2 BCHE SLC4A1 OSBP2 CRABP1 SH3BP5 ESPN MAL2 TIMP2 BCL2L1 SH3YL1 PEA15 RSPO2 HLX CORO1A ZNF704 FAXDC2 IL40 SLC75A1 C1orf54 IRX1 SORL1 NCAM1 COL5A2 TPD52L1 ITPR2 CD24 NT5E FLOT2 LY86 TGIF1 DPYSL4 SMIM1 PHLDA1 KRT18 ZNRF3 SLC25A21 OSR1 FGFR2 CSRP2 WNT7B WNT2 YES1 GLI3 HAVCR2 DLX1 PKDCC CDH11 IFNGR1 JUP ARPC1B RFESD CYYR1 HIF3A MYO1F MS4A4A CNP PALM2AKAP2 VAMP5 LGI4 RARRES2 GPR34 SLC6A9 TLE2 MSRB2 UNC13B SMAGP TNFRSF1B FLI1 PLXDC2 CD163 FZD1 PTPN6 TFR2 CD83 MDFI SNTB1

Column: 41422_2023_802_MOESM17_ESM.xlsx-TF_regulon-Unnamed_1
Caption: are specifically expressed in the ASMC lineage (Supplementary information, Fig. S10a, b and Table **S7**)  Supplementary information, Table S7
Genes (131): MYF5 MSC HIC1 RORC FOSB EMX2 HAND1 HOXB6 ISL1 KLF2 HOXC8 WT1 PROX1 TFAP2B SOX9 NKX2-5 NR4A1 HES4 SOX6 GATA1 ZFHX3 MEOX2 HEYL MYF6 MYCN NR2F2 JUNB FOS IRX2 FOXD1 NKX3-2 CEBPD BNC1 PRDM16 MECOM ZBTB16 SOX5 MYOG SNAI1 JUN ZNF385D GATA3 PAX3 ATF3 EVX1 EBF1 DLX2 MYBL2 IRX5 EGR1 MAFB SOX21 PAX7 HOXB9 PRRX1 SIX2 KLF4 NFE2 CREB5 MEF2C MYC ARX HOXA9 OVOL2 ARID5B SNAI2 GSC TBX3 HOXA5 ZIC4 RUNX3 ESRRG NKX6-1 HOXD4 FOXS1 OSR1 PITX2 MEOX1 OSR2 KLF1 SOX8 HAND2 HLX POU3F1 FOXF1 POU3F4 DMRT2 HEY1 ALX4 ELF3 FLI1 SIX1 DMRT1 HES6 FOXP2 GATA4 HOXC6 LBX1 ALX1 HOXB5 SOX2 NFIA HEY2 ETV1 FOXG1 LHX1 IRF9 TBX18 TBX1 IRF8 GLIS1 FOXC1 MAF LEF1 BHLHE40 SOX10 RUNX1 NR2F1 TCF21 HES1 POU2F2 ZEB1 SHOX2 IRF1 TWIST1 PEG3 GATA6 MEIS2 EN1 FOXA3 MSX1

Column: 41422_2023_802_MOESM12_ESM.xlsx-DEGs_of_EPI_subtypes-Unnamed_1
Caption: well-known cell type markers, we discovered several novel cell type-specific markers (Supplementary information, Fig. **S2**)  Supplementary information, Table S2
Genes (565): IGFBP6 KNOP1 DEPDC1B NECTIN4 KIFC1 TYMS CDCA2 TXNIP GATA6 GINS1 KIF18A FOXM1 RFC3 SPAG5 SCNN1A DAB2 RNASE1 CD200 PKMYT1 GCHFR SACK1D RTKN2 TTR ANXA3 SEZ6L2 WDR76 ZBTB20 KCNH6 LMNB1 MTHFD1 STIL BUB1 FOSB KIF22 SLF1 POLE LRBA AHNAK POLE2 KIDINS220 IGFBP5 NUF2 ACSS3 MCM10 CCDC18 H1-5 RACGAP1 DNMT1 NKX2-1 CENPE TPD52 CLIC6 KIF20B FAM161A H1-1 ZWINT GSTA4 SLC20A1 CDH2 CHAF1A POLA1 RPRM FGFR4 PSIP1 SGO1 NBEA GHRL IQGAP3 ASCL1 BRCA1 ESCO2 MXD3 ADAMTS1 RUNX1T1 CACNA1H CAMK1D PAXX CENPK ASPM INSM1 PTPN13 CDC25C EVA1A SUSD4 KRT7 TPPP3 ZGRF1 BIRC5 H1-3 CRMP1 SLBP MMS22L CKAP2L SSTR2 S100A10 SPDL1 TOP2A H2BC21 LAMA1 FANCD2 PBK VAMP2 HS2ST1 MASTL CLDN5 MYBL2 RGS16 SLC1A2 COX17 CKAP5 CRLF1 FBXO5 KIF23 NIBAN1 ALCAM ADGRG1 SMC2 CMIP TMEM97 DUSP4 ANK2 CDCA7 C21orf58 BRCA2 BRIP1 SLFN13 ECT2 CHEK1 SCARB2 PPAT BRI3BP TUBA4A RFC2 DDR1 TONSL KIF15 CXXC4 DCX NCAM1 WDHD1 GDAP1 MIS18A GMNN SCG5 NUSAP1 CEP15 RECQL TPX2 KIF2C CHGB H3C2 BIK CCDC34 KLK12 STARD10 TOPBP1 TTN RNASEH2B CYB5R1 SYT4 POLR3K FBXW7 MIS18BP1 CKS1B TMEM47 CELF3 TACC3 SCGB3A2 DEPDC1 PRICKLE1 SLC4A4 IFT25 SCGN LAMB3 DIAPH3 TTLL7 RBBP8 GGH TFF3 SLC36A4 CCNB1 ATF3 DDC BEX1 MCM4 NDC80 NID2 PLEKHA5 TGFB3 GTSE1 MCM5 AURKB DPYSL2 CDT1 CYTL1 KIF20A COL11A1 WIF1 CIP2A AURKA RRM1 CENPN USP1 GABRB3 JUNB NFIA CDC6 UCP2 PERP KLC1 CD74 UNG CHAF1B RFC4 ANKRD65 KPNA2 LMNB2 CDCA5 MSH6 DTL RAD54L PRR11 CCDC90B BUB1B SESN3 SMC4 RNF26 PSMA2 CDKN3 RIC3 POLD1 MZT1 ITGB3BP MAD2L1 SEMA3E UBE2T SKA1 MCM3 FLNB FEN1 GPRC5A CDCA7L STMN2 XRCC2 ORC6 ARFGAP3 RHNO1 BARD1 KIF1A PARM1 CDK5RAP2 TIMELESS CNKSR3 JAKMIP2 GDF15 KNSTRN CDCA3 PROX1 PRIM1 ATP2A3 DUSP23 ARHGEF39 CENPW VRK1 KLK11 CDC25A KIF4A MAN1A1 FN3KRP GRHL1 POP7 LIMCH1 NHSL3 GPSM2 MITF CCNA2 SCUBE3 TROAP GLRX CACNA1A TMEM205 RASSF6 DSN1 MLLT11 ROBO1 FANCI DTYMK ELF3 CSRP1 GSN SLC1A5 NCAPH EXO1 MAP6 SYT11 CCNF ATAD2 E2F3 TESC CENPF RHEB TIPIN HMMR H1-2 TAGLN3 HSD11B2 PARPBP PCSK2 TUBA1C CKAP2 SERPINF1 CBFA2T2 CPAP NHSL1 ELAPOR1 CAMK2B MCM8 COL6A1 POLD3 PLK1 SMC1A POLE3 QPCT SOX6 PPP1R3B KLHL24 CDCA8 FIGNL1 BLM DCTPP1 KIF18B RRM2 KIF5C CCDC68 MAP1B HJURP NRXN1 MSH2 MAGI3 HEPACAM2 HMGB2 FILIP1L GGCT USP37 C5 CA2 SGO2 SAE1 NEK2 SORL1 RAD51AP1 TSG101 BMP3 VWA5B2 PCBP4 TMSB15A ITGA2 SLC43A3 POLA2 DUT TGFB2 NEUROD1 MELK BCAT1 SKA3 RFC5 ITGA6 CENPX DHFR GPC3 PLEKHB1 DUSP26 CYB5R3 KIF14 MTURN RAD51 DNA2 JPT2 GJC1 MNS1 ICA1 CDC45 BTG2 ANLN EMP2 RPA3 PIMREG SKA2 PSRC1 OS9 MCM7 ETV5 DNAJC12 IGFBP7 ASF1B BACE1 ANKRD29 NNAT INSR CCNB2 WNT7B CLU HES6 CD9 CLSPN CADPS ARHGAP11A UBE2S PCNA CBX6 BUB3 G2E3 BCL2L12 CEP78 ATP11A POGLUT3 PCLO GSE1 NCAPG RGS4 TOX3 FANCA H2AC25 ZFP36L2 ACAT2 PDLIM4 CDK2 PRIM2 RAD18 LURAP1L HMGA2 RPA1 CA8 CENPM SLMAP EZH2 YPEL5 ATAD5 GADD45G CENPA SRRM4 SYP SERPINI1 KANK2 PKDCC POC1A INCENP MUC1 CTPS1 CTNNAL1 OIP5 SCG3 TEDC2 PGAM2 CRIP2 JAM3 SCN3A DDIT4 CDC20 SOX9 HERPUD1 TERF2IP DMD DDX39A SEC11C SPC24 CDK1 TK1 RBMS3 DUSP6 RPA2 LIG1 DNAJC9 CCDC198 PRC1 GINS4 CELSR1 BEX2 NFIB H2BC9 STMN3 COL9A3 MTTP NKX2-2 CDC42EP3 DBF4 SYMPK SPC25 ALDH1A1 KNL1 MET FAM111B MFNG ORC1 ROR1 MAP1LC3A NCAPD2 MYO19 STAT3 KCNJ6 KCNH2 CENPU RGS5 ANOS1 RGS17 CACNA2D1 ENTREP1 TTK NPNT CASP8AP2 MOB3B VASP TOX EIF4EBP1 SEMA3C GINS2 UGT2B7 SOX2 PSMC3IP EPHA4 UHRF1 CASZ1 NUDT1 S100A6 CCNE2 DDX11 SOCS2 CPE KLF5 ACSM3 MGME1 HELLS KIF11 CCDC28B ETV1 PLP2 KIF19 MCM6 MKI67 CKS2 DSCC1 PCLAF CEP55 SLC25A4 CDCA4 UBE2C FGF9 E2F1 MIEN1 DLGAP5 PTTG1 TMEM59L KREMEN1 LRRC36 ABCC8 FSTL5 APOA1 CIT CENPH H2AX TMEM245 ABCA5 HIF3A ANP32E MCM2

Column: 41422_2023_802_MOESM12_ESM.xlsx-DEGs_of_SC_subtypes-Unnamed_1
Caption: well-known cell type markers, we discovered several novel cell type-specific markers (Supplementary information, Fig. **S2**)  Supplementary information, Table S2
Genes (625): LGALS3BP CKS1B WNT2B DTYMK DEPDC1B CCDC85C CKAP2 GPC6 MYRF PCLO CENPK LIMA1 BDNF H2AX CACNA1C SPAG5 DUSP6 SEMA3D AHNAK PRR11 LIG1 PCDH18 SPC25 BEX1 IGSF9 CENPU SGO2 GBP2 ZNF385D PCDH7 CENPH KIF18A UBE2T RTN3 RNF207 CCDC107 TUBB6 VRK1 BGN SKA2 SLITRK6 H1-3 SBSPON TRAF5 BCL2 CENPF PKIG MFAP4 HTRA1 LMNA SH3KBP1 OLFML3 ACTG2 FOXC1 TFPI ECT2 RBM38 INPP4B ASPHD1 BRCA2 RERG CCNB1 WFDC1 FLNB HLA-B RASL12 CXCL12 NUSAP1 FOXS1 CRABP1 SPARCL1 ADAMTS5 NUPR1 COL23A1 MCAM TUBB4B ITPR2 GTSE1 SHOX2 MFGE8 COL2A1 UNC5B H2AC11 LAMC3 EZH2 EFNA1 GIT1 CCDC18 DIAPH3 JADE1 HSPA12A FILIP1 CNMD CRABP2 FLNC FREM2 CAST BNC1 RAD51AP1 RELN STRBP HACD1 ALKAL2 NMU ATP1B2 CDK1 AKIRIN2 CSPG4 ACTR3 TNNI1 CKAP2L H2AC12 MAP3K20 PALLD BUB1B CRB2 COL4A1 LMNB2 GUCY1A2 DEPDC1 PARPBP UCHL1 ITGA1 NUDT1 PLEKHH2 IGF1 RRM2 SAMD5 CCNB2 ATP1A1 CBX6 FZD1 CD151 SLC16A9 KLHDC8B PMEPA1 CSE1L NCAM1 TMEM123 PAG1 CDCA8 TPX2 HJURP CIT PTTG1 CSRP1 COL5A1 SPC24 LRATD2 PRSS35 KPNA2 MYOCD ATAD2 ZEB2 PSIP1 CD24 PRKG1 TCEAL2 PTPRF ANK3 EGFR RSRP1 SMC4 FBLIM1 PLEKHG4B BUB1 PLK1 NEK2 MSN NTRK3 RFLNB BEX2 TACC1 RHOU PDLIM2 SFRP2 MNS1 NHERF1 SEMA3E EGFL6 SHROOM3 DLC1 OTULINL CHCHD7 S1PR3 PDLIM5 ATF7IP2 FGF9 RAB31 SELENOP SGO1 SEMA3A PDLIM4 ADAMTS6 ASPM TNNT1 CD82 H2AC20 RRAS FGF10 PDPN RABGAP1 RHOJ CA11 SEMA3C SMTN TBX2 MYO1C SYNPO2 PCLAF FBXO5 SPOCK3 KIF20B CENPM ENPP2 CES1 GNG11 MYADM SKA1 MAFB COL5A2 CPE COL18A1 DEGS1 SEMA5A USP53 CLSPN ARL4C SH3BP5 NKAIN4 NDC80 SCG5 ISYNA1 DLGAP5 ANXA2 CKAP5 CD248 PALM2AKAP2 ALDH1A2 ITPRIPL2 HMGA1 TOP2A OCIAD2 IGFBP2 DAB2 RPRM MKI67 CENPN SYNE1 IL17B GATA6 LSM5 SH2D3C TSTD1 GREP1 DHRS3 FLI1 S100A11 MYL7 CDCA5 COL25A1 INCENP LINGO1 PRC1 ANXA11 COL6A3 FANCI ARHGAP6 HEY1 KIF2C TERF1 ANLN LRRC7 RAB11FIP1 NGFR EPB41L3 NRXN1 RGS3 MXD3 PIEZO2 FOXN3 SLC38A1 KIF23 PRDM6 USP1 FHDC1 MEIS3 IL6ST TTYH1 MEF2C NEXN NCAPH LIX1 FOXM1 LEPROTL1 COL12A1 PATJ CAV1 RARRES2 EHD2 POSTN STOM PLAT SACK1D TACC3 SFRP1 WDR1 FOXP2 NECTIN2 MSRB3 NCAPD2 AMOTL2 MELK NEO1 DMKN FHL2 NEFM CKB KIF26B BCHE MAN2A1 SYNE2 SORBS1 CCNF SPINT2 NOTCH1 SEMA6A PLCE1 LTBP1 KNL1 NAV1 DBF4 KNSTRN CEP120 NUF2 CDC42EP1 CENPE COX4I2 DSG2 STING1 NID1 PKP2 EMP2 RIMS1 BMPR2 KIF11 WT1 PLCB1 CFI CXADR LRP8 DSP IFI27L2 CDK5RAP2 TYMS SPEG RBPMS MATN2 DSEL SULT1E1 CKS2 NKD1 TNC FLT1 KCNS3 CENPA LRIG1 SLIT3 AURKA FCGRT PLAC9 EDNRB PAWR MYL4 H3C2 TUBB2B CDCA3 DES ZYX GLIPR1 LSAMP TK1 PBK H2BC9 ARHGEF12 TIMCC TNS1 GCA GUCY1B1 FANCD2 HMGB2 DRC11 RSU1 PCDH17 LIMS2 CENPW SKA3 SSC5D A2M PHLDA1 MEIS2 ISL1 FRMD4B SEPTIN4 RRM1 KANK2 ACTA2 RAB33A PLEKHN1 LRRC32 PIMREG ARL6IP1 TGFB2 CAVIN3 SH3PXD2A ASXL3 CCNA2 NOTCH3 ODC1 KIF18B KRT19 ID2 SMS ARHGAP22 KIF22 SEMA5B CDCA2 TECRL CHST8 DIRAS3 KCNG1 PPP1R12B TNNT2 GFRA1 CORO1C MYL9 SNCG SMCO4 VCL COL9A3 KCNMB1 RTKN2 DDX39A KRT18 TIMP3 ITGA3 MYH11 CELF2 BCL11A H2AC14 ATL2 CDC25C IRS1 LHFPL6 NAB1 HYCC1 PPP1R14A VAT1L SMC2 TTK MECOM AURKB APLP1 PDLIM7 MIS18A RACGAP1 KLF6 H1-2 KIF20A JUP UTRN FAM162B C7 CTSC LBR LAMA4 SERPINB9 CIP2A HHIP ZWINT TUBA1C MZT1 NPC2 NXPH2 KCNK3 SOX6 EFEMP1 ITGB3BP H1-4 KRT8 SPRR2F TAGLN2 GJA1 UBE2S EDNRA AGAP1 NES MAGI1 LGALS1 EBF1 ITGA4 FNBP1 AOPEP MYBL2 SERPINE2 CCDC34 LPP SCN7A FLRT2 TROAP CCBE1 ZFHX4 KCTD12 ARHGAP11A OSTF1 GMNN BIRC5 CCDC102B TAGLN SLIT2 HOXA5 CDKN3 FOXG1 CXCL14 RDH10 EZR RHCG KIF14 IRAG1 MGP IQGAP2 ARHGAP28 FST ACTN1 KIF4A KIFC1 WWC2 PLP2 TMEM88 PLCL1 MAD2L1 PDGFRB CDH2 UBE2C NCAPG HEYL LUM TGM2 ORC6 ISOC1 HOOK1 CRMP1 PMP22 H1-1 ISM1 PDGFC ESCO2 TNFRSF19 MIS18BP1 FILIP1L HSPA2 NRP2 PSRC1 PAK4 CDC20 HMGB3 PRICKLE1 TGFB1I1 BRINP3 CDCA4 DNAJC9 HMMR ID4 MGME1 LIMCH1 C21orf58 NPR3 ZEB1 THY1 PRXL2A COXFA4L2 LMOD1 APOE RSPO2 DOK5 ANP32E BUB3 PDE3A ID1 KIF15 LMNB1 MYLK RHOC COL9A2 FOXF1 ANTXR1 PODXL EFNB2 PRKAG2 FEZ1 BNC2 REC8 H1-5 GYG1 CNN1 G2E3 TMEM37 NSG1 GGH ITM2A BCAM MYH9 SPDL1 GREM2 LDOC1 SOX9 MPRIP NSD2 IGFBP7 AFDN MTCL1 TSPAN2 MEOX2 TRAPPC2L LAMA5
